Source: Rummagene, which extracts columns of genes from supplementary tables. Genes are given as human symbols even where the study used another organism, and not in the table's order.

Genes (5): CDC25B, MCM6, RAB6B, RPL13, SPART
Column: 12672_2025_Article_3960.nxml-Table_3-Exposure; 12672_2025_Article_3960.nxml-Table_4-Gene

Genes (276): ACTR5, ADAM19, ADCY9, ADK, AFG2B, AGA, AGPAT4, AHR, AK4, AKIP1, ALDH8A1, ANAPC13, ANKMY1, ANO2, ANO6, AP2M1, AP3M1, AQP10, ARHGAP22, ARHGAP27, ARL14EP, ARLN, ARRDC5, ATN1, ATP10A, BACE2, BACH2, BAMBI, BATF2, C12orf43, C1QB, C4orf33, CABP5, CAPN11, CASP3, CBR4, CCDC134, CCDC24, CCDC88B, CD151, CD160, CD33, CD38, CDC14B, CDC25B, CDC34, CDC7, CDK12, CDO1, CEP15, CEP192, CERS5, CETP, CFAP161, CHI3L2, CLDN5, CMTM5, CNDP2, COLQ, CORO2A, COX14, CRACR2B, CRTAM, CRYZ, CTDSPL, CTPS1, CTSO, CUBN, CXCL8, CXCR1, CXCR2, CYB5R2, CYP27A1, DARS1, DDX24, DGAT1, DIP2B, DNMBP, DOCK4, DPH3, DRC8, ECSIT, EEF1AKMT3, EMB, ENPP3, ERBB2, ETV7, FAM13A, FAM53A, FCGRT, FERMT3, FGFRL1, FIGNL1, FNTB, G2E3, GALNT14, GAS7, GATA2, GBP1, GDPD5, GIMAP8, GINM1, GLRX5, GNG11, GORASP1, GP6, GPBAR1, GPX4, GRINA, GRK3, GYG1, GZMB, H2AC6, HDGF, HDHD5, HIBADH, HOMER2, HRAS, HTATIP2, IFFO1, IFI44L, IFITM1, IGF2R, IL12RB1, IL2RG, IL4, IL6ST, IMPA1, INPP4B, IPO8, ITGB3, KSR1, LHFPL2, LIMS1, LPAR2, LRP3, LRRC20, LRRFIP2, LTBP1, LYPD2, M6PR, MAP1A, MAP3K2, MAP3K7CL, MCM6, MED21, MGLL, MKKS, MMP1, MMRN1, MPIG6B, MTFP1, MYL9, NCOA6, NDN, NDUFS5, NECTIN2, NMT2, NRGN, NRN1, NRROS, NT5C3B, NUAK2, NUCB1, NUP205, NUP43, NVL, OR52K2, OR7D2, ORM2, ORMDL3, OSBPL10, OXER1, OXR1, P2RY12, PACSIN1, PAFAH1B1, PARVB, PCBP3, PCSK7, PDE5A, PDGFB, PDIA6, PEAR1, PEDS1, PF4, PHYH, PIGX, PLAAT1, PLEK, PLEKHO2, PM20D1, PNPLA2, POLR1E, PPM1F, PRDM8, PTGES, PTGR1, QTGAL, RAB11A, RAB11FIP4, RAB6B, RBM17, RCCD1, RETREG2, REX1BD, RGS10, RHOBTB1, RIPK2, RMC1, RNASE6, RNF122, RNF182, RPA1, RPAP1, RPL13, RPL9, S100A12, S100P, SAMD12, SAMD14, SBF2, SCARB2, SELP, SERPINB10, SERPINF1, SH2D3C, SH3BGRL2, SH3GLB2, SKP2, SLC11A1, SLC45A3, SLC66A2, SLC6A12, SMIM24, SOCS2, SPART, SPI1, ST8SIA1, STK40, SUCLG2, TBC1D2B, TBC1D8, TBCD, TGFBR2, TLE4, TLN1, TLR10, TMBIM1, TMEM140, TMEM176A, TMEM43, TNFRSF10B, TNIK, TPD52, TPM4, TRAFD1, TREML2, TSGA10, TSHZ2, TSHZ3, TSPAN9, TUBB2A, UBA52, USP3, VNN2, VPS28, VSIG2, WSB1, XPO7, ZBTB47, ZFP57, ZKSCAN4, ZNF641, ZNF839, ZSCAN16
Column: 12672_2025_3960_MOESM2_ESM.csv--exposure

Paper: PMC12627289
